Source: Rummagene, which extracts columns of genes from supplementary tables. Genes are given as human symbols even where the study used another organism, and not in the table's order.

Genes (14): CMTM7 IFRD1 CLCNKA FRMD4B NOS3 BAG3 GRID1 ADAMTS12 ADRB2 GRK5 LRIG3 MAF ADRB1 CEP85L
Column: pone.0329461.s003.pdf-0-Gene

Genes (5): PCSK6 SLC35F1 WWOX TMEM232 PARVA
Column: pone.0329461.s003.pdf-19-OTUD7A

Paper: PMC12422514
